Gene lists read by software from the paper's tables and supplementary files (Rummagene). Names were converted to human gene symbols, whatever the organism studied; row order is not kept.

Genes (7): GAPDH ITGA2 ITGA3 ITGA4 ITGA5 PCNA RUNX2
Column: JCMM-23-1211-s002.docx-0-Gene_Symbol
Caption: previously described.16 Gene‐specific primers were designed using Primer3 (https://bioinfo.ut.ee/primer3-0.4.0/primer3/) and are described in Table **S1**  Click here for additional data file

Paper: PMC6349235
